Paper: PMC5732813
Source: Rummagene, which extracts columns of genes from supplementary tables. Genes are given as human symbols even where the study used another organism, and not in the table's order.

Column: oncotarget-08-104367.nxml--Gene_symbol
Caption: were downregulated after the treatment with piplartine-containing ruthenium complexes (Supplementary Table 2 and Table **4**)  The effect of piplartine-containing ruthenium complexes on gene expression of HCT116 cellsDOXBCL2CCND1CDH1CDKN2ACYCSEGFRFADDFN1FOSFYNFZD1GUSBIGF1RITGA2BITGAVJUNKDRMAP2K1MAP3K5MAPK3MAXNFKBIAPIK3R1PTENPTK2PTK2BRAC1RAF1SHC1SMAD4SOS1SPP1TGFBR2TP53
Genes (34): BCL2, CCND1, CDH1, CDKN2A, CYCS, EGFR, FADD, FN1, FOS, FYN, FZD1, GUSB, IGF1R, ITGA2B, ITGAV, JUN, KDR, MAP2K1, MAP3K5, MAPK3, MAX, NFKBIA, PIK3R1, PTEN, PTK2, PTK2B, RAC1, RAF1, SHC1, SMAD4, SOS1, SPP1, TGFBR2, TP53
